Paper: PMC7453612
Gene lists read by software from the paper's tables and supplementary files (Rummagene). Names were converted to human gene symbols, whatever the organism studied; row order is not kept.

Column: mmr-22-04-2753.nxml--Gene
Caption: (cat. no. 309155; Thermo Fisher Scientific, Inc.) used in the study are presented in **Table I**  Primer sequences (5′→3′) for reverse transcription-quantitative PCRTNF-αIL-6GAPDHCD86IL-10IL-1CD163PPARγALPRUNX2SOX9COL2A1Adiponectin
Genes (9): CD163, GAPDH, CD86, COL2A1, RUNX2, IL1B, IL6, IL10, SOX9
